Source: Rummagene, which extracts columns of genes from supplementary tables. Genes are given as human symbols even where the study used another organism, and not in the table's order.

Genes (6): CD163, CD80, CD86, GAPDH, IL6, MRC1
Column: fphar-12-632912.nxml--Gene
Caption: that of glyceraldehyde-3-phosphate dehydrogenase (GAPDH). All primer sequences in our study are listed in **Table 1**  Primers for quantitative polymerase chain reactionIL-12p35IL-1βIL-6TNF-αCD80CD86CD163CD206iNOSArg-1GAPDH

Paper: PMC8284189
